Gene lists read by software from the paper's tables and supplementary files (Rummagene). Names were converted to human gene symbols, whatever the organism studied; row order is not kept.

Genes (9): CXCL8, IFNG, IL10, IL1B, IL6, MMP1, MMP2, MMP9, TNF
Column: v1.xml-Table_2-Pathway

Paper: PMC13349718
